Source: Rummagene, which extracts columns of genes from supplementary tables. Genes are given as human symbols even where the study used another organism, and not in the table's order.

Genes (10): AGT, AKT1, APP, BDNF, IL6, INS, PPARG, PTGS2, SRC, TNF
Column: medi-104-e44587.nxml-Table_3-Target

Paper: PMC12440479
